Paper: PMC12217327
Source: Rummagene, which extracts columns of genes from supplementary tables. Genes are given as human symbols even where the study used another organism, and not in the table's order.

Column: 41467_2025_60580_MOESM1_ESM.pdf-6-B220
Genes (15): CD38, CD4, CD44, CD69, CD80, CD8A, CX3CR1, CXCR3, CXCR5, FAS, ICOS, ITGAE, PTPRC, SDC1, SELL
